Paper: PMC12629817
Source: Rummagene, which extracts columns of genes from supplementary tables. Genes are given as human symbols even where the study used another organism, and not in the table's order.

Column: mmc1.pdf-0-Rank_EL_Affinity_Donor_Gene; mmc2.pdf-32-Rank_EL_Affinity_Donor_Gene
Genes (12): IER5 NEURL1 MGA SACS PLSCR2 TAOK3 CUBN ATP6V0A4 OXER1 XIRP2 CCT8L2 DCSTAMP
